Gene lists read by software from the paper's tables and supplementary files (Rummagene). Names were converted to human gene symbols, whatever the organism studied; row order is not kept.

Genes (6): SFN, ZG16B, CST5, SERPINB5, PRR27, S100A9
Column: tvst-10-11-18.nxml--Gene_ID
Caption: eight were differentially expressed, including three up-regulated and five down-regulated proteins as tabulated in **Table 7**  Summary of DEPs in Tears From Treatment Group Compared to Control at the Three-Month VisitCST5PRR27ZG16BIGKV1-16S100A9IGHV3-64SERPINB5SFN

Paper: PMC8475286
